Paper: PMC10276297
Source: Rummagene, which extracts columns of genes from supplementary tables. Genes are given as human symbols even where the study used another organism, and not in the table's order.

Column: mmc1.xlsx-Sheet1-Target_protein
Caption: Supplemental Table 1List of primer sequences used in RT-qPCR
Genes (21): ATOH8, CBFA2T2, E2F6, EEF1A2, ELF4, EYA1, HES7, MEST, NEFH, NEFL, NEFM, NPY, RPL13A, SLC16A7, SOX9, SPARCL1, SYT4, TEAD1, TFDP2, TLE2, TLE3
